Paper: PMC12400230
Source: Rummagene, which extracts columns of genes from supplementary tables. Genes are given as human symbols even where the study used another organism, and not in the table's order.

Column: wjco-16-8-108865.nxml-Table_1-Gene
Genes (9): NRAS, TP53, EGFR, PDGFRA, ERBB2, KIT, MET, AKT1, GUSB
